Paper: PMC5522055
Gene lists read by software from the paper's tables and supplementary files (Rummagene). Names were converted to human gene symbols, whatever the organism studied; row order is not kept.

Column: oncotarget-08-42136-s003.xlsx-Sheet1-All_genes_regulated_by_acRoots_in_LM3_cells_were_at_least_2-fold_change_caused_by_any_drug_concentration_group_compared_to_untreated_group
Caption: effects of acRoots on HCC cells, we treated human HCC cell lines (LM3 and HepG**2**)
Genes (1353): A2ML1, AAK1, ABAT, ABCA8, ABCB5, ABCC8, ABCG1, ABCG5, ABL2, ACADL, ACADS, ACAT2, ACMSD, ACP5, ACR, ACSL1, ACSM2B, ACSS2, ACTA1, ACTL7A, ACTR3C, ACY3, ADAM30, ADAMTS1, ADAMTS3, ADAMTS4, ADARB2, ADD2, ADGB, ADGRF1, ADGRF5, ADGRG2, ADGRG3, ADHFE1, ADIG, ADRA1A, ADRB1, ADRB2, ADTRP, AGBL3, AGBL4, AHI1, AIRE, AK9, AKAP4, AKAP5, AKAP9, AKT1S1, ALDOC, ALKAL2, ALOX15, AMBN, AMIGO3, AMTN, AMY1C, ANGPT1, ANGPT4, ANGPTL3, ANK2, ANKRD11, ANKRD18B, ANKRD30B, ANKRD31, ANKRD36, ANKRD40CL, ANKS1A, ANXA3, ANXA9, AOPEP, AP1M2, APAF1, APBB1IP, APOBEC3G, APOBEC4, APOLD1, AQP3, AQP4, ARHGAP29, ARHGEF17, ARHGEF4, ARID4B, ARL17B, ARMCX4, ART5, ASGR1, ASIC2, ASTN1, ASTN2, ATF3, ATOH8, ATP10D, ATP2B2, ATP6V0A4, AZGP1, BAIAP3, BBIP1, BBOF1, BCL11A, BCL2A1, BCL2L14, BCO1, BCR, BEND2, BEND6, BICD1, BIK, BIRC7, BLID, BMX, BNIP3L, BNIP5, BNIPL, BPIFA3, BPIFB1, BRCC3, BRSK2, BSND, BSPH1, BST2, BTBD9, BTN1A1, C10orf120, C10orf71, C14orf39, C17orf100, C18orf63, C1QL2, C1QTNF5, C1QTNF8, C1QTNF9, C1orf116, C1orf141, C4orf36, C4orf50, C5orf52, C7, C9orf43, CA13, CA2, CA9, CACNA1B, CACNA1C, CACNA1D, CACNG2, CACNG3, CACNG4, CACNG6, CACNG7, CADM4, CADPS, CAGE1, CALHM3, CALHM4, CAPRIN2, CASP1, CASS4, CATSPER2, CCDC102B, CCDC120, CCDC121, CCDC144A, CCDC157, CCDC163, CCDC171, CCDC183, CCDC34, CCDC42, CCDC7, CCDC85C, CCDC87, CCDC89, CCER1, CCKAR, CCL20, CCL27, CCL7, CCNI2, CCR5, CCR7, CCSER1, CD177, CD1D, CD2, CD24, CD244, CD247, CD28, CD300E, CD72, CD74, CD80, CD86, CDADC1, CDCA5, CDCA7L, CDH1, CDH11, CDH12, CDH26, CDHR4, CDS1, CDSN, CEACAM4, CEACAM5, CEACAM6, CEACAM7, CELSR2, CENPE, CEP290, CFAP157, CFAP45, CFAP47, CFAP57, CFAP58, CFAP91, CFAP97D1, CFTR, CHAC1, CHD5, CHI3L1, CHIT1, CHN2, CHRDL1, CHST15, CHTOP, CIMIP1, CLCN6, CLDN1, CLDN10, CLDN18, CLDN24, CLEC10A, CLEC2A, CLEC7A, CLNK, CLRN1, CNBD1, CNGA1, CNPY1, CNR1, CNR2, CNTN3, COBL, COL20A1, COL4A6, COL6A5, COL8A1, COL9A3, COPE, COPS9, COX7A1, COXFA4L2, COXFA4L3, CPA4, CPA6, CPEB1, CPED1, CPSF2, CRB2, CRLF2, CRP, CRPPA, CRYBA1, CRYBA4, CSH2, CSMD2, CSTL1, CTF1, CTRC, CTSS, CXCL1, CXCL16, CXCL17, CXCL2, CXCL3, CXCL5, CXCL8, CXorf65, CYP17A1, CYP1A1, CYP21A2, CYP24A1, CYP26A1, CYP2E1, CYP2F1, CYP3A4, CYP51A1, DACH2, DAG1, DCAF8L2, DCN, DCST1, DCX, DDIT4, DDR1, DDX18, DEFB110, DEFB112, DEFB115, DEFB129, DEFB131A, DENND2B, DEPDC5, DHCR24, DHCR7, DHDDS, DHRS12, DIABLO, DIDO1, DIP2C, DIPK2B, DISC1, DISP2, DLGAP2, DLL1, DLX2, DNAAF1, DNAAF19, DNAAF3, DNAI1, DNAI4, DNAJC5B, DNASE1L2, DNER, DOC2B, DOCK8, DOK5, DOK6, DOP1B, DPF3, DPP6, DPRX, DSE, DSG1, DSPP, DUOX1, DUOX2, DUOXA1, DUOXA2, DYNLT2, EBF2, EBI3, EBP, ECT2L, EFCAB11, EFCAB13, EFCAB5, EFHD1, EGFR, EIF4E1B, EIF4E3, ELFN2, ELMO1, ENO2, ENO4, ENPP1, EPHA10, EPHA5, EPHA8, EPM2AIP1, EPN3, EPPK1, ERBB4, ERC2, ERG28, ERMAP, ERMN, ERO1B, ERVMER34-1, ESPNL, ESRRB, ESYT3, ETNK2, EXD3, EYA1, F12, FA2H, FAAH, FABP3, FADS1, FADS2, FAM110C, FAM24B, FAM47A, FAM47C, FAM81B, FAM9A, FAM9C, FANCB, FAS, FASN, FAT4, FAXC, FBF1, FBP1, FBXO11, FBXO24, FBXO48, FBXW10, FBXW12, FCHSD2, FCRLA, FDFT1, FDPS, FECH, FERD3L, FGD2, FGD4, FGF4, FGFBP1, FGFR2, FGFR3, FGL1, FHIP1A, FKBP6, FLCN, FOXA1, FOXO4, FOXP3, FRMPD4, FST, FUT9, FYN, GABBR1, GABRA2, GABRP, GABRQ, GAD1, GADD45G, GAL, GAL3ST3, GAL3ST4, GALNT9, GALNTL5, GATM, GBGT1, GBP5, GCH1, GCKR, GCM2, GCSAM, GDF1, GDF15, GDF3, GDF7, GDPD1, GDPD4, GEMIN8, GFI1B, GGACT, GGT5, GHITM, GHRH, GIMAP2, GIPC3, GJB3, GJD4, GKN2, GLIPR2, GLIS3, GLT1D1, GLYAT, GNRHR, GOLGA8A, GOLGA8F, GPAT2, GPC4, GPHB5, GPNMB, GPR176, GPR50, GPR68, GPR75, GPR83, GREM1, GRHL1, GRIA4, GRIK2, GRIN3A, GRIP2, GSG1, GSX1, GUCY1A1, H2AB2, H2AB3, H2BC12, H2BC18, H6PD, HABP2, HAMP, HAS1, HAUS3, HBB, HBEGF, HDAC9, HDC, HEATR4, HECTD2, HEPN1, HERC2, HERC3, HES6, HGF, HHLA1, HLA-DOA, HLA-DPA1, HLA-DRA, HLA-DRB4, HLA-F, HMBOX1, HMCN1, HMCN2, HMGCR, HMGCS1, HMGN5, HNRNPA2B1, HOGA1, HOMER2, HOPX, HOXA1, HOXB2, HOXB8, HOXD3, HOXD9, HPCAL4, HPDL, HR, HRG, HRK, HSD11B1, HSD17B6, HSD17B7, HSFY2, HSPA6, HSPA8, HTR1D, HTR6, HYAL1, HYAL4, HYPK, ID1, ID2, ID3, IDI1, IFI44, IFITM1, IFNA21, IFNE, IFNK, IGFALS, IGFL2, IGLL1, IGSF1, IGSF3, IL15RA, IL18BP, IL1RN, IL2, IL20RA, IL22RA2, IL24, IL32, IL34, IL36B, IL4I1, ILDR1, INCA1, INHA, INMT, INPP5D, INSIG1, INSRR, INTS6, IQCH, IRGC, IRX6, ISL1, ISL2, ISLR2, ITGA2B, ITGAM, ITGAX, ITGB1BP1, ITGBL1, ITIH5, ITM2A, ITPR2, IVL, JHY, JSRP1, KAZALD1, KCNE3, KCNH1, KCNH6, KCNK12, KCNK4, KCNK9, KCNN2, KCNQ2, KCNRG, KCTD16, KHDC1, KIAA0040, KIAA0825, KIAA1586, KIF2B, KIF9, KIR2DL5A, KLF6, KLF8, KLHDC8B, KLHL14, KLHL40, KLKB1, KLRC1, KLRD1, KMT2C, KRABD5, KRIT1, KRT12, KRT14, KRT17, KRT34, KRT76, KRT86, KRT9, KRTAP1-5, KRTAP10-2, KRTAP11-1, KRTAP13-4, KRTAP23-1, KRTAP3-1, KRTAP4-5, KRTAP4-8, KRTAP5-9, KRTAP6-2, LAMC2, LARGE2, LBP, LCN12, LCN15, LCN2, LCP1, LDLR, LDLRAD1, LDLRAD4, LEAP2, LEFTY2, LEKR1, LEP, LEPR, LGALS12, LGALS4, LGALS9, LHX1, LHX3, LHX6, LHX9, LILRA5, LILRB3, LILRB4, LIMD2, LINGO4, LIPG, LIPK, LIPM, LMNB2, LONRF2, LOX, LOXL4, LPAR4, LPAR5, LPIN1, LRRC30, LRRC3B, LRRC52, LRRC69, LRRC70, LRRIQ4, LRTOMT, LSS, LUZP2, LY6G6C, LY9, LYG1, LYNX1, LYZL4, MAFF, MAGEA10, MAGEB1, MAGEE2, MANSC4, MAP1LC3A, MAP2K3, MAP3K7CL, MAP6, MAP7, MAP7D2, MAPDA, MAS1L, MB, MBD5, MCIDAS, MCOLN2, MCUB, MED12L, MFAP5, MGP, MICB, MIEF1, MIEF2, MIER3, MLIP, MLN, MMAB, MMP10, MOCS1, MORC1, MOV10L1, MPP3, MRAP2, MRC2, MS4A4A, MS4A7, MSMO1, MT1E, MT1G, MT1M, MT1X, MTUS2, MUC15, MUC16, MUC19, MUC2, MUC6, MVD, MVK, MYADML2, MYBPC2, MYCBPAP, MYCL, MYCN, MYH3, MYH4, MYLK, MYLK2, MYO1F, MYOC, MYORG, MYOZ1, MYPN, N4BP3, NACAD, NAT2, NCF2, NCMAP, NCR1, NCR2, NEBL, NECAB1, NEDD9, NEK10, NEK8, NEU1, NEURL3, NFASC, NGF, NIM1K, NKX6-3, NLRC5, NLRP4, NLRP8, NNMT, NOL10, NOTCH1, NOTO, NPAP1, NPBWR1, NPC1L1, NPHS2, NPSA, NPY5R, NR0B2, NR4A2, NTM, NTN1, NTN5, NTNG2, NTSR1, NTSR2, NUAK2, NUGGC, NUP210L, NUTM1, NWD2, OBSCN, OCLN, OCM2, ODF4, OLFML2A, OMP, ONECUT3, OPN1SW, OPRL1, OR10A3, OR10A7, OR10C1, OR10W1, OR11H12, OR11H6, OR13G1, OR1A1, OR1L1, OR1L3, OR1L6, OR1N2, OR1S1, OR2A42, OR2L2, OR2M5, OR2T12, OR4C46, OR4D10, OR4F29, OR4X2, OR51F2, OR52E2, OR52I1, OR52K2, OR5A1, OR5A2, OR5AR1, OR5B2, OR5H6, OR6C3, OR6C68, OR6K2, OR6N2, OR8H1, OR8S1, OR8U8, ORAI3, ORM2, OSBP2, OSBPL6, OTOG, OTOR, OTUD7A, OVOL1, OXR1, P2RX1, PABIR3, PABPC1L, PABPN1L, PACSIN1, PADI1, PAEP, PAFAH1B2, PAGE2B, PAGE4, PAQR9, PARP6, PARVB, PAX2, PAX6, PAX9, PBOV1, PBX1, PCDH11Y, PCDHA2, PCDHA4, PCDHA8, PCDHB4, PCDHGB2, PCDHGB6, PCDHGB7, PCMTD1, PCNX4, PCSK9, PDCD1LG2, PDE1B, PDE1C, PDE4D, PDE4DIP, PDLIM3, PDXK, PDZK1IP1, PF4V1, PFKFB2, PGA3, PGGHG, PGLYRP1, PGM2L1, PGM5, PHACTR1, PHACTR3, PHGR1, PIAS4, PIGR, PIK3IP1, PKD1L3, PKD2L1, PKDCC, PKHD1, PKLR, PKP1, PLA1A, PLA2G10, PLA2G4F, PLA2R1, PLAC8L1, PLAT, PLCL2, PLEKHG1, PLEKHH1, PLPP7, PLPPR1, PMEPA1, PNCK, PNLIPRP3, PNPLA3, POM121L2, PPIL2, PPIP5K1, PPM1E, PPM1H, PPP1R14D, PPP1R17, PPP1R2B, PPP2R2B, PRAMEF5, PRDM11, PRDM13, PRDM15, PRDM6, PRH2, PRKCG, PRKG1, PROC, PROM2, PRP4K, PRR23C, PRR3, PRR5-ARHGAP8, PRSS21, PRSS22, PRSS27, PRSS8, PSG1, PSG6, PSKH2, PSORS1C2, PTGER4, PTGS2, PTH1R, PTK7, PTP4A3, PTPRN, PURG, PVALB, QRSL1, RAB33B, RAB37, RAB3C, RAD51B, RASA4, RASEF, RASGEF1B, RASGEF1C, RASGRP1, RASSF10, RASSF2, RASSF5, RAX, RBFOX1, RBM23, RBM44, RBMY1B, RDH12, RDH13, RDH16, REC114, RECQL5, RENBP, REPS2, RETN, RFX3, RGCC, RGR, RGS12, RGS16, RGS22, RGS7BP, RGS9, RHO, RHOV, RIC3, RIMS1, RIMS3, RIPOR3, RIPPLY1, RNASE2, RNASET2, RND1, RNF144B, RNF182, RNF186, RNF212, RNF32, RNGTT, RNPC3, RORB, RPGR, RPL28, RPS6KA2, RRAD, RSPH14, RSRP1, RTCA, RTN4R, RTP5, RUNDC3A, RXRG, S100A1, S100G, SAA1, SAA2, SALL4, SARDH, SAXO2, SC5D, SCD, SCD5, SCIN, SCN10A, SCN11A, SCN5A, SCN8A, SCRT1, SDK1, SDR16C5, SDR42E1, SEC14L6, SEL1L2, SELENOV, SEMA4A, SERPINA4, SERPINA5, SERPINB10, SERPINB11, SERPINB2, SERPINB5, SERPINF2, SESN1, SETMAR, SFMBT2, SFTPD, SH3GL3, SH3TC1, SH3YL1, SHBG, SHISA9, SHISAL1, SHLD1, SHQ1, SHTN1, SIGLEC11, SIGLEC8, SIRPB1, SIRPB2, SIRPG, SIT1, SLC10A1, SLC15A3, SLC16A13, SLC16A2, SLC22A13, SLC22A25, SLC24A4, SLC25A1, SLC25A21, SLC27A2, SLC28A1, SLC29A2, SLC29A4, SLC2A5, SLC2A6, SLC30A3, SLC30A5, SLC35D4, SLC37A2, SLC38A11, SLC38A3, SLC44A2, SLC44A4, SLC46A2, SLC47A1, SLC4A8, SLC52A3, SLC5A10, SLC5A12, SLC6A1, SLC6A4, SLC6A7, SLC6A9, SLC7A14, SLC8A1, SLC9A5, SLIT3, SLITRK4, SLX4IP, SMAD2, SMIM11, SMIM13, SMPD3, SMTNL1, SNAI2, SNAP91, SNCAIP, SNED1, SNRPC, SNTG1, SNX3, SOBP, SOCS2, SOHLH1, SORCS1, SORT1, SOST, SOX3, SP5, SPACA3, SPACA5, SPAG1, SPANXN2, SPATA31A3, SPATA31C2, SPATS1, SPDYE3, SPEG, SPIB, SPICE1, SPINK4, SPINT1, SPMIP5, SPRN, SPRR2G, SPTBN5, SPX, SQLE, SRF, SSU72, SSX7, ST13, ST6GALNAC1, ST6GALNAC5, ST8SIA1, ST8SIA5, STARD4, STARD9, STEAP4, STK17B, STK31, STRC, SUPT16H, SUSD2, SV2A, SV2C, SWSAP1, SYCE3, SYN3, SYNE1, SYNE3, SYNE4, SYNGAP1, SYT17, SYT5, SYT6, SYTL5, TAAR2, TACR3, TAGLN, TAL1, TAL2, TAP2, TBC1D10C, TBC1D3B, TBX10, TBX4, TC2N, TCEANC, TCF21, TCHH, TDRD1, TDRD10, TDRD6, TECPR2, TENT5B, TET1, TET3, TEX13A, TEX14, TEX29, TEX36, TEX55, TFAP2E, TGM2, TGM7, THEM5, THSD1, TJP2, TKTL1, TLR6, TM4SF4, TM7SF2, TMC3, TMCC2, TMCO2, TMEM140, TMEM154, TMEM170B, TMEM176B, TMEM200B, TMEM207, TMEM235, TMEM236, TMEM239, TMEM255B, TMEM270, TMEM45B, TMEM59, TMEM63C, TMEM71, TMEM86A, TMIGD1, TMPRSS2, TNFRSF10C, TNFRSF18, TNFRSF1B, TNFRSF25, TNFSF10, TNFSF13, TNN, TNNT2, TNS4, TP53I11, TP53INP1, TP53INP2, TPPP3, TPRX1, TPTE, TPTE2, TRAF3IP3, TRANK1, TRIM2, TRIM48, TRPM6, TRPM8, TRPV5, TSC22D3, TSGA10, TSGA13, TTC32, TTL, TTLL13, TTLL8, TTLL9, TTR, TUBB4A, TULP1, TUT7, TVP23C-CDRT4, TXNRD3, UBD, UBE3D, UBXN2A, UCN2, UCN3, UCP2, UNC5A, UNC80, UNKL, UPB1, USH2A, USP29, VASH2, VEPH1, VGLL1, VIL1, VIPR1, VSIG2, VSTM2L, VSTM5, VSX1, VWA1, VWA2, VWA5A, VWA5B2, VWA7, VWF, WAS, WDFY4, WDR20, WDR87, WEE2, WFDC5, WHRN, WLS, WNK3, WNT5B, WNT6, WWTR1, XAGE3, XAGE5, YBX2, YBX3, YPEL4, ZBTB12, ZBTB8B, ZC3H11D, ZC3H6, ZCCHC12, ZCCHC18, ZCWPW2, ZDHHC11, ZFP36L1, ZNF233, ZNF25, ZNF331, ZNF365, ZNF385C, ZNF385D, ZNF397, ZNF404, ZNF518B, ZNF556, ZNF569, ZNF608, ZNF69, ZNF692, ZNF7, ZNF738, ZNF772, ZNF773, ZNF783, ZNF805, ZNF852, ZNF883, ZNF90, ZNFX1, ZSCAN23, ZSWIM2, ZSWIM4

Column: oncotarget-08-42136-s005.xlsx-FOLD_CHANGE-Cluster_2_-_fold_change
Caption: Of the eight clusters, clusters 2 and 3 (**Supplementary Data sets 4**)
Genes (147): ABCB5, ABCC8, ADAM30, AHI1, AKAP5, AKAP9, ANGPT1, ANK2, ARHGEF17, ATOH8, ATP10D, BCL11A, BMX, CA2, CA9, CAPRIN2, CENPE, CEP290, CHST15, CNR1, COL4A6, COL8A1, CPEB1, CRB2, CYP1A1, CYP21A2, CYP24A1, CYP26A1, DDX18, DIDO1, DLX2, DNER, DPP6, DPRX, DYNLT2, EIF4E1B, ELFN2, EPHA5, EPM2AIP1, ERBB4, F12, FBXO11, FGF4, FGFR2, FGFR3, FLCN, FOXA1, FOXP3, FST, FYN, GAD1, GAL3ST4, GALNTL5, GCKR, GDPD4, GEMIN8, GRHL1, H2AB2, HERC3, HMGN5, HOPX, HOXD9, HR, HYAL4, ID1, ID2, ID3, IFNE, IGSF1, INTS6, ITGB1BP1, ITPR2, KIF2B, KRIT1, LHX1, LHX3, LONRF2, LOX, LYG1, MAPDA, MBD5, MOCS1, MPP3, MUC15, MYCN, MYLK2, MYO1F, NLRC5, ONECUT3, OPN1SW, OTOG, OTUD7A, OVOL1, PABPC1L, PAFAH1B2, PAX9, PHACTR1, PKLR, PNCK, PPP2R2B, PRDM11, PRP4K, PSKH2, PTPRN, RASA4, RBMY1B, RGS22, RNASET2, RNPC3, RPGR, SALL4, SERPINB5, SETMAR, SFMBT2, SLC25A21, SLC30A5, SMAD2, SMPD3, SNAI2, SOHLH1, SOST, SPAG1, STARD9, TAAR2, TAL1, TBC1D3B, TDRD6, TET3, TEX14, TKTL1, TNNT2, TPRX1, TUT7, UBXN2A, VSX1, WHRN, WNK3, WWTR1, ZDHHC11, ZNF331, ZNF397, ZNF69, ZNF7, ZNF805, ZNF852, ZNF883, ZSWIM2

Column: oncotarget-08-42136-s006.xlsx-FOLD_CHANGE-Cluster_3_-_fold_change
Caption: Of the eight clusters, clusters 2 and 3 (Supplementary Data sets 4 and **5**)
Genes (131): ABAT, ACAT2, ACSL1, ACSS2, ACY3, ADRB1, ALDOC, ANXA3, APOBEC3G, ATF3, AZGP1, CCL20, CD24, CDH1, CDS1, CELSR2, CHAC1, COL9A3, CRPPA, CXCL1, CYP51A1, DAG1, DDIT4, DDR1, DHCR24, DHCR7, DHRS12, DOK5, DUOX2, DUOXA2, EBP, ENPP1, ERG28, ETNK2, FADS1, FADS2, FASN, FBP1, FDFT1, FDPS, FGD4, FGFBP1, FGL1, GAL, GATM, GBP5, GDF15, GFI1B, GLIPR2, GREM1, HES6, HMGCR, HMGCS1, HOGA1, HSD17B7, HYAL1, IDI1, IGFALS, IL1RN, INMT, INSIG1, LCN2, LDLR, LEP, LIPG, LPIN1, LSS, MAFF, MMAB, MRAP2, MRC2, MSMO1, MVD, MVK, NCF2, NEK8, NPC1L1, NR0B2, NUAK2, OCLN, PADI1, PCSK9, PGM2L1, PGM5, PIK3IP1, PLA2G10, PLA2R1, PLEKHG1, PLPPR1, PNPLA3, PPP1R14D, PROC, PRSS8, PTGER4, PTGS2, PTP4A3, QRSL1, RASGEF1B, RGS9, RND1, RNF144B, SAA1, SCD, SDR16C5, SERPINB10, SLC25A1, SLC29A2, SOCS2, SORT1, SOX3, SP5, SPINK4, SPINT1, SQLE, ST6GALNAC1, TC2N, TET1, TGM2, TJP2, TM7SF2, TMPRSS2, TNFSF10, TNFSF13, TP53INP1, TP53INP2, TRIM2, TSC22D3, TTR, UBD, UPB1, USP29

Column: oncotarget-08-42136-s004.xlsx-Sheet1-All_metabolic_genes_regulated_by_acRoots_in_LM3_cells_were_at_least_2-fold_change_caused_by_any_drug_concentration_group_compared_to_untreated_group
Caption: to the untreated control group after treatment with any concentration of acRoots (Figure 1C, **Supplementary Data set 3**)
Genes (694): A2ML1, AAK1, ABAT, ABCA8, ABCB5, ABCC8, ABCG1, ABCG5, ABL2, ACADL, ACADS, ACAT2, ACMSD, ACP5, ACR, ACSL1, ACSM2B, ACSS2, ACY3, ADAM30, ADAMTS1, ADAMTS3, ADAMTS4, ADARB2, ADGRF5, ADHFE1, ADRA1A, ADRB1, ADRB2, AGBL3, AGBL4, AHI1, AIRE, AKAP5, AKAP9, AKT1S1, ALDOC, ALOX15, ANGPT1, ANGPT4, ANGPTL3, ANK2, ANXA3, AOPEP, APAF1, APOBEC3G, APOBEC4, APOLD1, ARHGAP29, ARHGEF17, ARHGEF4, ARID4B, ART5, ATF3, ATOH8, ATP10D, ATP2B2, ATP6V0A4, AZGP1, BCL11A, BCR, BEND6, BICD1, BIRC7, BMX, BNIP3L, BRCC3, BRSK2, BST2, BTBD9, C7, CA13, CA2, CA9, CACNA1C, CACNA1D, CAPRIN2, CASP1, CASS4, CCL20, CCR5, CCR7, CD24, CD28, CD74, CD80, CD86, CDADC1, CDCA5, CDCA7L, CDH1, CDS1, CELSR2, CENPE, CEP290, CFTR, CHAC1, CHD5, CHI3L1, CHIT1, CHN2, CHRDL1, CHST15, CHTOP, CNR1, CNR2, COL4A6, COL6A5, COL8A1, COL9A3, COX7A1, CPA4, CPA6, CPEB1, CPSF2, CRB2, CRP, CRPPA, CSTL1, CTF1, CTRC, CTSS, CXCL1, CYP17A1, CYP1A1, CYP21A2, CYP24A1, CYP26A1, CYP2E1, CYP2F1, CYP3A4, CYP51A1, DACH2, DAG1, DCN, DCX, DDIT4, DDR1, DDX18, DENND2B, DEPDC5, DHCR24, DHCR7, DHDDS, DHRS12, DIABLO, DIDO1, DIP2C, DISC1, DLL1, DLX2, DNAI1, DNASE1L2, DNER, DOCK8, DOK5, DPF3, DPP6, DPRX, DSE, DSG1, DUOX1, DUOX2, DUOXA1, DUOXA2, DYNLT2, EBF2, EBI3, EBP, ECT2L, EGFR, EIF4E1B, EIF4E3, ELFN2, ENO2, ENO4, ENPP1, EPHA10, EPHA5, EPHA8, EPM2AIP1, ERBB4, ERG28, ERO1B, ESRRB, ETNK2, EXD3, EYA1, F12, FA2H, FAAH, FABP3, FADS1, FADS2, FANCB, FAS, FASN, FBP1, FBXO11, FBXO24, FDFT1, FDPS, FECH, FERD3L, FGD2, FGD4, FGF4, FGFBP1, FGFR2, FGFR3, FGL1, FKBP6, FLCN, FOXA1, FOXO4, FOXP3, FST, FUT9, FYN, GABBR1, GAD1, GADD45G, GAL, GAL3ST3, GAL3ST4, GALNT9, GALNTL5, GATM, GBGT1, GBP5, GCH1, GCKR, GCM2, GDF1, GDF15, GDF3, GDF7, GDPD1, GDPD4, GEMIN8, GFI1B, GGT5, GHRH, GLIPR2, GLIS3, GLT1D1, GLYAT, GPAT2, GPC4, GREM1, GRHL1, GRIK2, GSX1, GUCY1A1, H2AB2, H6PD, HABP2, HAS1, HBB, HBEGF, HDAC9, HDC, HECTD2, HERC2, HERC3, HES6, HGF, HMBOX1, HMGCR, HMGCS1, HMGN5, HNRNPA2B1, HOGA1, HOPX, HOXA1, HOXB2, HOXB8, HOXD3, HOXD9, HPDL, HR, HRG, HSD11B1, HSD17B6, HSD17B7, HSPA6, HSPA8, HYAL1, HYAL4, ID1, ID2, ID3, IDI1, IFNA21, IFNE, IFNK, IGFALS, IGSF1, IL1RN, IL2, IL22RA2, IL24, IL34, IL4I1, INCA1, INHA, INMT, INPP5D, INSIG1, INSRR, INTS6, IRGC, IRX6, ISL1, ISL2, ITGB1BP1, ITIH5, ITPR2, IVL, KCNH1, KIF2B, KIF9, KLF6, KLF8, KLKB1, KRABD5, KRIT1, KRT17, LARGE2, LBP, LCN12, LCN15, LCN2, LDLR, LEFTY2, LEP, LEPR, LHX1, LHX3, LHX6, LHX9, LIPG, LIPK, LIPM, LONRF2, LOX, LOXL4, LPIN1, LRTOMT, LSS, LYG1, LYZL4, MAFF, MAP1LC3A, MAP2K3, MAPDA, MBD5, MED12L, MIER3, MLIP, MMAB, MMP10, MOCS1, MOV10L1, MPP3, MRAP2, MRC2, MSMO1, MT1X, MUC15, MUC16, MUC19, MUC2, MUC6, MVD, MVK, MYCN, MYH3, MYH4, MYLK, MYLK2, MYO1F, MYOC, MYORG, NAT2, NCF2, NEK10, NEK8, NEU1, NEURL3, NGF, NKX6-3, NLRC5, NNMT, NOTCH1, NOTO, NPBWR1, NPC1L1, NR0B2, NR4A2, NUAK2, OBSCN, OCLN, ONECUT3, OPN1SW, ORM2, OTOG, OTUD7A, OVOL1, OXR1, P2RX1, PABPC1L, PADI1, PAFAH1B2, PARP6, PAX2, PAX6, PAX9, PBX1, PCMTD1, PCSK9, PDE1B, PDE1C, PDE4D, PDXK, PFKFB2, PGA3, PGGHG, PGLYRP1, PGM2L1, PGM5, PHACTR1, PHACTR3, PIAS4, PIK3IP1, PKDCC, PKHD1, PKLR, PLA1A, PLA2G10, PLA2G4F, PLA2R1, PLAT, PLCL2, PLEKHG1, PLPP7, PLPPR1, PMEPA1, PNCK, PNLIPRP3, PNPLA3, PPIL2, PPIP5K1, PPM1E, PPM1H, PPP1R14D, PPP1R17, PPP1R2B, PPP2R2B, PRAMEF5, PRDM11, PRDM13, PRDM15, PRDM6, PRKCG, PRKG1, PROC, PROM2, PRP4K, PRSS21, PRSS22, PRSS27, PRSS8, PSKH2, PTGER4, PTGS2, PTH1R, PTK7, PTP4A3, PTPRN, QRSL1, RAB33B, RAB37, RAB3C, RAD51B, RASA4, RASEF, RASGEF1B, RASGEF1C, RASGRP1, RASSF5, RAX, RBFOX1, RBM23, RBMY1B, RDH12, RDH13, RDH16, RECQL5, RENBP, RETN, RFX3, RGR, RGS12, RGS16, RGS22, RGS9, RHO, RIC3, RIMS1, RIMS3, RIPPLY1, RNASE2, RNASET2, RND1, RNF144B, RNF182, RNF212, RNGTT, RNPC3, RORB, RPGR, RPL28, RPS6KA2, RRAD, RUNDC3A, RXRG, S100A1, SAA1, SALL4, SARDH, SCD, SCD5, SCRT1, SDR16C5, SDR42E1, SERPINA4, SERPINA5, SERPINB10, SERPINB11, SERPINB2, SERPINB5, SERPINF2, SETMAR, SFMBT2, SFTPD, SH3YL1, SHQ1, SLC10A1, SLC25A1, SLC25A21, SLC27A2, SLC28A1, SLC29A2, SLC2A5, SLC30A5, SLC44A2, SLC44A4, SLC6A1, SLC6A4, SLC7A14, SLIT3, SMAD2, SMPD3, SMTNL1, SNAI2, SNCAIP, SNRPC, SNTG1, SNX3, SOCS2, SOHLH1, SORT1, SOST, SOX3, SP5, SPACA3, SPACA5, SPAG1, SPEG, SPIB, SPINK4, SPINT1, SQLE, SRF, SSU72, SSX7, ST13, ST6GALNAC1, ST6GALNAC5, ST8SIA1, ST8SIA5, STARD9, STEAP4, STK17B, STK31, SUPT16H, SYCE3, SYN3, SYNGAP1, SYT5, TAAR2, TACR3, TAL1, TAL2, TAP2, TBC1D10C, TBC1D3B, TBX10, TBX4, TC2N, TCEANC, TCF21, TDRD1, TDRD6, TECPR2, TET1, TET3, TEX14, TFAP2E, TGM2, TGM7, THEM5, TJP2, TKTL1, TLR6, TM7SF2, TMEM59, TMPRSS2, TNFRSF1B, TNFSF10, TNFSF13, TNNT2, TP53INP1, TP53INP2, TPRX1, TPTE, TPTE2, TRANK1, TRIM2, TRPM6, TSC22D3, TTL, TTLL13, TTLL8, TTLL9, TTR, TUBB4A, TUT7, UBD, UBXN2A, UCN2, UCP2, UNKL, UPB1, USP29, VGLL1, VIL1, VSX1, VWF, WAS, WEE2, WFDC5, WHRN, WNK3, WNT6, WWTR1, YBX2, ZBTB12, ZBTB8B, ZCCHC12, ZDHHC11, ZFP36L1, ZNF233, ZNF25, ZNF331, ZNF397, ZNF404, ZNF518B, ZNF556, ZNF569, ZNF69, ZNF692, ZNF7, ZNF738, ZNF772, ZNF773, ZNF783, ZNF805, ZNF852, ZNF883, ZNF90, ZSCAN23, ZSWIM2
